Paper: PMC9375285
Gene lists read by software from the paper's tables and supplementary files (Rummagene). Names were converted to human gene symbols, whatever the organism studied; row order is not kept.

Column: 13048_2022_1016_MOESM2_ESM.docx-1-Gene
Caption: Some cells were treated with IGF**1**  Additional file 2
Genes (11): TJP1, MMP2, CDH11, GAPDH, SNAI1, CDH2, FN1, SNAI2, CCN4, CDH1, IGF1

Column: 13048_2022_1016_MOESM2_ESM.docx-4-Genes
Caption: Some cells were treated with IGF**1**  Additional file 2
Genes (17): TNS1, SNAI2, PLAU, PDGFRB, FZD1, SNAI1, COL1A2, MMP2, ITGA5, ITGB1, PLAUR, FN1, MRC2, CDH11, ZEB2, COL1A1, TGFBR1
